Paper: PMC8291708
Gene lists read by software from the paper's tables and supplementary files (Rummagene). Names were converted to human gene symbols, whatever the organism studied; row order is not kept.

Column: pone.0247227.s005.xlsx-Gene_List-gene_id
Caption: portal (www.geneontology.org). We obtained Biological process ontologies related to RNA splicing and mitochondrion organization (**S4 Table**)  PANTHER unique.(XLSX)  Click here for additional data file
Genes (981): AADAT, AARSD1, ABCA5, ABCD3, ABHD2, ABHD5, ACACB, ACADM, ACOX2, ACP1, ACP2, ACP6, ACTBL2, ADAMTS1, ADAMTS16, ADCK1, ADCK5, ADCY9, ADGRA2, ADGRL1, ADH7, AFF1, AFP, AGAP1, AGO2, AKAP8, ALG1, ALKBH3, ALKBH5, AMACR, ANGPT4, ANK2, ANKH, ANKLE2, ANKMY2, ANKRD11, ANKRD20A1, ANKRD40, ANKRD42, ANKRD52, ANKS1B, AP1S2, APIP, APLP1, APRT, AQP5, ARAF, ARHGEF2, ARL2BP, ARNT, ASAP2, ASCC3, ASPM, ASXL1, ATF6B, ATG10, ATG12, ATG2A, ATG5, ATOH1, ATP1A3, ATP5PO, ATP6V1H, ATP7B, ATXN7L3B, AURKA, AZIN1, BABAM1, BAD, BAHD1, BANP, BAX, BCAS3, BCKDHB, BCL2L2-PABPN1, BCL9, BCLAF1, BEAN1, BEST3, BICD1, BICDL2, BICRAL, BLOC1S4, BMP8B, BOD1, BRCC3, BRD2, BRK1, BROX, BRSK1, BTBD9, BTN2A1, BTN3A1, BUD31, BZW1, C12orf75, C17orf114, C17orf75, C1orf198, C20orf204, C2CD2L, C4orf54, C6orf136, C9orf78, CABLES2, CACNG4, CADM4, CAMK2G, CANT1, CANX, CBX3, CCDC7, CCDC9B, CCER2, CCN2, CCNB1, CCNH, CCNO, CCNYL1, CCSAP, CCT6A, CCZ1B, CD226, CD8B2, CD9, CDAN1, CDC20B, CDC25A, CDC40, CDC42, CDHR3, CDIPT, CDK12, CDK2AP2, CDK5RAP2, CEBPD, CEBPZOS, CENPE, CENPF, CENPI, CENPT, CEP295NL, CETP, CFAP184, CFAP298-TCP10L, CFAP96, CFDP1, CHCHD2, CHCHD4, CHD1, CHD8, CHLSN, CHMP1A, CHMP6, CHTF18, CHUK, CIPC, CKLF-CMTM1, CLCN4, CLCN5, CLDN18, CLDND2, CLK4, CLN8, CLPSL2, CLSTN3, CLYBL, CMIP, CNKSR1, CNNM2, CNOT6L, CNPY2, CNTNAP1, CNTRL, COG3, COL5A1, COL6A2, COMMD3, COPS8, COX20, COX7A2, COXFA4, CPAMD8, CPNE7, CREBL2, CRELD1, CSPG5, CSTPP1, CUL9, CXorf58, CYCS, CYP20A1, CYP2U1, CYP8B1, DCAF7, DCTN2, DDR1, DDX41, DDX46, DDX49, DDX50, DDX55, DGKQ, DHX33, DIS3, DISP3, DLAT, DLEC1, DLGAP4, DNAAF11, DNAAF9, DNAH14, DNAI1, DNAI3, DNAI4, DNAJC10, DNAJC25-GNG10, DNAJC30, DNPEP, DOCK10, DOCK9, DUS3L, DUSP14, DUSP22, DYNAP, DYNLT4, EAF1, ECHDC1, EDARADD, EDC4, EDRF1, EFCAB10, EFNA3, EFNA5, EGR4, EIF3A, EIF3B, EIF4A3, EIF4H, ELAC2, ELAPOR2, ELF1, ELK1, ELP3, ELP4, EML2, EML4, EML6, ENKD1, ENOPH1, EPN2, EPSTI1, ERC2, ERCC8, ERG28, ESPN, ETHE1, EVA1C, EVL, EXOC3, EXOSC3, FAAH2, FAF2, FAM133B, FAM204A, FAM32A, FAM89B, FANCI, FAR2, FASTKD2, FASTKD3, FBXL17, FBXL22, FBXO11, FBXO3, FBXO31, FBXW11, FBXW2, FCSK, FGF22, FITM2, FKBP1A, FLNB, FMR1, FNBP4, FOSB, FOXD3, FRG2C, FRMPD4, FRZB, FTH1, FTSJ3, FUBP1, FUBP3, FXYD1, G2E3, GAA, GAB1, GABRD, GAD1, GADD45B, GALNT16, GCC1, GCLM, GEMIN5, GFOD2, GFUS, GFY, GGN, GINS1, GINS3, GIPC1, GIPC3, GIPR, GLDN, GLYR1, GMIP, GNA12, GNAO1, GNL1, GNL3L, GNPTAB, GNS, GOLGA3, GPATCH3, GPC2, GPCPD1, GPN2, GPR108, GPR137B, GPR55, GPR85, GPS2, GRB7, GRM2, GRPEL2, GSTA4, GTF2B, GTF2F1, GTF3C6, GUCY2D, H2AC12, H4C3, HAUS7, HCK, HCLS1, HCN2, HDHD3, HEATR1, HEATR5B, HEBP1, HELB, HINT3, HK2, HMGN1, HNRNPA1L2, HNRNPA2B1, HNRNPR, HNRNPU, HOXA11, HPCAL1, HS6ST2, HSPA4L, HSPE1-MOB4, HVCN1, HYAL2, HYAL4, HYCC2, HYDIN, IDH3G, IDUA, IFNGR2, IFT20, IFT22, IFT25, IGF2R, IGHMBP2, IK, IL17D, IL17RC, IL18BP, IMMP1L, IMPACT, INAVA, ING3, INKA2, INSIG2, INTS12, INTS5, IPO11, IPO5, IQCK, IRAK1, ITGA7, ITGAE, ITSN1, JAK1, JMJD6, JRK, KANSL3, KCND1, KCNK5, KCNMB4, KCNQ3, KCTD14, KCTD21, KDM2B, KDM8, KHDC4, KIAA1143, KIAA1549, KIAA1671, KIAA1755, KIF16B, KIF20B, KIF25, KIF27, KLC2, KLC4, KLF10, KLF2, KLHDC10, KLHL32, KLHL38, KLRG1, KPNA2, KRABD2, KRABD5, LCP1, LDB3, LEFTY2, LEMD3, LEPROTL1, LFNG, LGALS1, LGI3, LHFPL4, LIG3, LINS1, LMNTD1, LNX1, LOC102723996, LOC122455342, LOC128706665, LPAR2, LRBA, LRIG2, LRP1, LRP6, LRRC46, LRRC49, LRRC57, LRRC7, LRRC8D, LRRFIP1, LSM5, LTA4H, LTAP1, LTBP1, LYPD6, LYRM7, LZTS2, MAB21L4, MACROD1, MAD2L1, MADD, MAFK, MAGEA4, MAGOH, MAP1LC3C, MAP2K5, MAP3K4, MAPK1IP1L, MARCHF4, MARS1, MASP2, MATN4, MAVS, MBOAT4, MC1R, MCCC2, MCOLN1, MCRIP2, MEF2C, MELTF, MEMO1, MEST, METAP1, METTL2A, MFGE8, MGA, MICOS10, MID1, MIOS, MISFA, MMAA, MMADHC, MME, MMP15, MON1B, MOSMO, MPHOSPH6, MPZL2, MRC2, MRM2, MRPL28, MRPL34, MRPS17, MSI1, MSLN, MSRA, MTERF2, MTERF4, MTF2, MTHFSD, MTR, MTREX, MTUS2, MUC17, MYB, MYRF, MYT1L, MZT2B, NARS1, NBN, NBPF15, NCKAP5L, NDST1, NDST4, NDUFA2, NDUFA5, NDUFA9, NDUFAF2, NDUFAF4, NDUFB6, NDUFS4, NDUFS5, NDUFS8, NECAP1, NECAP2, NFE2, NFIA, NFKBIE, NFU1, NICN1, NIPBL, NIPSNAP2, NIT1, NKAIN4, NME1, NONO, NOP14, NOP56, NOP58, NOXO1, NR1H4, NRF1, NRP2, NSA2, NSUN2, NTNG2, NUDT15, NUP133, NUP205, NUP42, NXNL2, OCEL1, OPHN1, OPRM1, OR2A42, OR2A5, OR2S2, OR4P4, ORC3, ORMDL1, OSBP2, OTP, OTUD7A, PAICS, PAIP2, PALLD, PAM16, PARP1, PATJ, PATL1, PAX8, PBDC1, PCBP1, PCED1A, PCSK9, PDCD1, PDCD6IP, PDE4C, PDE6D, PDF, PDLIM2, PDP1, PDS5B, PDZD2, PEX3, PFKL, PGAP3, PGGHG, PGP, PHAF1, PHF6, PHKG1, PHYHIP, PIAS4, PIBF1, PIERCE1, PIGW, PIGZ, PIH1D1, PIP4P2, PIP5K1B, PLA2G1B, PLAGL2, PLAUR, PLCH1, PLEKHA1, PLEKHA8, PLEKHH2, PLEKHO2, PLG, PLK4, PLXNA1, PNPLA6, POLR1B, POLR1F, POLR3K, POMK, PON1, POT1, PPAT, PPCDC, PPCS, PPDPF, PPIF, PPIP5K2, PPM1F, PPME1, PPP1R1A, PPP1R3B, PPP2R2A, PPWD1, PRELID1, PRKCD, PRKN, PRMT2IP, PROM2, PRPF19, PRR19, PRX, PSAP, PSD4, PSMD5, PSMD6, PTBP2, PTCH1, PTDSS2, PTP4A3, PTPN1, PTPRA, PTPRQ, PTPRS, PTTG1, PTTG1IP, PURG, PXMP2, RAB14, RAB34, RABGAP1L, RAD1, RAD17, RAD51C, RALGAPA2, RBFOX1, RBM12B, RBM15, RBM25, RBM28, RBM44, RBM4B, RCE1, RCOR1, RCOR3, REM2, REPS2, REV3L, RFX2, RFX4, RFXANK, RGL3, RGPD1, RGS12, RHOD, RICTOR, RMDN2, RNF138, RNF144B, RNF19B, RNF214, RNF8, ROR1, ROS1, RPF1, RPL21, RPL35, RPLP0, RPP21, RPRML, RPS11, RPS4X, RPS6KA1, RPTOR, RREB1, RRP12, RRP9, RSL1D1, RSPH4A, RSPH6A, RSPRY1, RTCA, RTN4R, RTP3, RUBCN, RUFY2, RUMY4, RUSC2, RUVBL2, RYBP, SACM1L, SAMM50, SARAF, SATB2, SAXO5, SCAF8, SCGB2A1, SCGB3A2, SCLT1, SCN1B, SCPEP1, SEC11A, SEC16B, SELENOF, SELENOK, SELENOS, SEPTIN12, SERGEF, SERTAD2, SETBP1, SF3A3, SF3B2, SFRP4, SFXN4, SGO1, SGSH, SH2D6, SH3D19, SH3PXD2A, SHH, SHISA4, SHLD2, SIN3A, SKA2, SLC12A5, SLC15A4, SLC22A11, SLC22A2, SLC22A5, SLC25A25, SLC25A38, SLC27A1, SLC30A4, SLC31A2, SLC35B3, SLC35D3, SLC36A1, SLC39A3, SLC67A2, SLC7A11, SLC8A2, SLF2, SLITRK2, SMAD2, SMC3, SMC4, SMG7, SMIM30, SMN1, SMYD4, SNU13, SNX18, SOWAHA, SOX5, SPAG17, SPATA12, SPATA33, SPATC1L, SPG11, SPIN4, SPNS2, SPOUT1, SPPL3, SPRY3, SPRYD3, SPTSSB, SREBF1, SRSF3, SSH2, SSR4, ST3GAL4, STAP2, STAT2, STAT4, STIP1, STK32C, STOML1, STON2, STX17, SUB1, SUGT1, SUMO3, SWSAP1, SYF2, SYNCRIP, SYT10, SYT14, SYT16, SYT2, TAF1C, TAF1D, TAL2, TAPBP, TARDBP, TARM1, TARS3, TASOR, TBCA, TBX4, TCEANC, TCP1, TDP1, TDRD3, TEAD2, TECPR2, TEDC1, TEP1, TFCP2L1, TGFBR2, TGM5, THOC2, THOC3, TICAM1, TIGD2, TIGD4, TIMM29, TIMM8A, TIMP2, TIRAP, TLK2, TMA7, TMED1, TMEM150A, TMEM161B, TMEM165, TMEM167A, TMEM167B, TMEM171, TMEM192, TMEM231, TMEM260, TMEM44, TMEM59, TMEM97, TMF1, TMSB4X, TNK2, TOB1, TOM1L1, TOMM20, TP53I13, TPP2, TPR, TRAM1, TRAPPC2B, TRAPPC3, TRIM11, TRIM16, TRIM23, TRIM35, TRIM39, TSPAN3, TTC4, TTC6, TTC7B, TTPAL, TUBA1A, TUBA8, TUBB4A, TUBB4B, TUBGCP5, TUSC2, UBA1, UBAC1, UBAC2, UBFD1, UBL5, UBR3, UBXN6, UBXN8, UFM1, USB1, USP21, USP22, USP26, USP40, USP46, VCF2, VMA21, VMP1, VOPP1, VPS33B, VPS8, WBP2, WBP4, WDR36, WDR55, WDR81, WHAMM, XKR9, XNDC1N, XPO4, XPO6, XRCC2, YIPF1, YKT6, YPEL1, YTHDF3, ZBBX, ZBTB25, ZBTB33, ZBTB43, ZC3H18, ZCCHC14, ZDHHC17, ZDHHC2, ZER1, ZMPSTE24, ZMYM2, ZNF174, ZNF18, ZNF214, ZNF263, ZNF267, ZNF28, ZNF280D, ZNF33B, ZNF343, ZNF345, ZNF350, ZNF362, ZNF420, ZNF44, ZNF468, ZNF518A, ZNF562, ZNF57, ZNF646, ZNF664, ZNF710, ZNF778, ZNF787, ZNF800, ZNF823, ZNF837, ZNF845, ZNF853, ZNF891, ZSCAN10

Column: pone.0247227.s002.xlsx-List_300-genename_neg
Caption: GLM coefficients (apeglm) [23], R version 3.5.3 [24]. Differentially expressed genes are listed in **S1 Table**  DEGs.(XLSX)  Click here for additional data file
Genes (148): ABCB1, ADRA2A, ALPL, AMOT, ANOS1, ARHGEF33, ARHGEF35, ARMCX1, ARRDC4, BCAT1, BCHE, BHLHA15, C8orf88, CA2, CA5A, CA8, CADPS2, CALHM6, CAMKV, CAPN6, CBLN2, CDH11, CDX2, CELF2, CGA, CHST8, CNR1, CPLX2, CRIP3, CRTAC1, CTAG2, CYSLTR2, DAB1, DLX6, DNAJA4, DNM1, DRC11, DTX3, EBF1, EMB, EPB41L3, EPHA7, ETV1, FAM43B, FGF10, FLNC, FNDC1, FSTL4, G0S2, GABRQ, GALNT3, GDF10, GJA1, GPC4, GPR150, GPX3, GPX7, GREM2, H1-5, HDX, HMX2, HPSE2, IGSF10, IL36R, ISL1, ITGA4, ITM2A, KCNJ8, KCNT2, KIT, KLHL1, KRT13, KRT19, LDB2, LPAR1, LRATD1, LYPD1, MAGEA11, MAPK4, MFAP2, MINDY4, MPPED2, MT1M, MTMR8, MXRA5, NCAM2, NFATC4, NR0B1, NTNG1, NXPH2, P3H3, PBDC1, PCDH17, PCDHAC2, PCP4, PDX1, PGAP4, PLAAT1, PLCXD3, PRUNE2, PTN, PTPRD, PYCARD, RAB3C, RAMP2, SALL1, SALL2, SCN5A, SERTM1, SERTM2, SI, SLAIN1, SLC22A17, SLC24A3, SLC38A5, SLC5A7, SLC9A2, SLFN11, SOX17, SPARCL1, SPINK6, SYT4, TACSTD2, TDRD15, THY1, TMEM200C, TMEM47, TMSB15A, TNC, TNFRSF19, TNFSF11, TP53INP1, TRIB2, TSPAN18, UNC5C, UNC5D, USP51, UTS2, WIF1, WNT8B, ZC4H2, ZCCHC18, ZIC1, ZNF22, ZNF32, ZNF521, ZNF671, ZNF711

Column: pone.0247227.s002.xlsx-List_300-genename_pos
Caption: GLM coefficients (apeglm) [23], R version 3.5.3 [24]. Differentially expressed genes are listed in **S1 Table**  DEGs.(XLSX)  Click here for additional data file
Genes (140): ABCC2, ADARB2, ADGRB1, ADGRG3, ADRA1D, ALK, ALOX15B, ALPG, ALPI, ALPP, ALX4, ANKRD2, ART1, ATP8A2, B3GALT4, BMP5, C19orf81, C1QTNF8, C2orf78, CAPN11, CARD16, CASP5, CCM2L, CD177, CD19, CD33, CD36, CDH16, CEBPE, CHRNA4, CLEC2B, CNTFR, CNTNAP4, COL5A2, CPEB1, CRACDL, CREB3L3, CRYM, CTF1, DACT2, DHFR, DLX3, DPPA2, EBI3, ELSPBP1, EPS8L3, EVI2B, FABP3, FABP6, FGF13, FOXN1, GABBR2, GDF6, GJA5, GJB5, GNAT3, GNGT2, GPR17, GPRC5C, GRID1, GRIP2, GYPC, HDC, HHIPL2, HKDC1, HMGCS2, HSPB7, IFI27, IGF2BP2, IHH, IL20, INHBB, ITGBL1, KCNC3, KCNQ2, KRT34, LEF1, LGALS12, LHFPL4, LHX1, LMTK1, LRRC38, LRRC4B, LYNX1, MAG, MAGEA2, MDGA1, MMP28, MUC3A, MYO1G, MYO7B, MYOZ1, NKX1-2, NPY4R, NPY4R2, NTSR1, NXF3, OASL, OVOL1, PCDH1, PDE9A, PDZK1, PGBD5, PLAAT2, PLAAT4, PLIN4, PPP1R14C, PSCA, PSG1, PSG3, PSG4, PSG5, PSG6, PSG7, PTPRG, RAPGEF5, RHCG, RYR2, S100P, SCN4A, SDR16C5, SEMA5A, SH3RF3, SLC12A3, SLC1A7, SORCS2, SPON2, SSTR5, ST14, SUCNR1, TAFA1, TAS2R1, TGFA, TNXB, TRIM29, UROC1, USP26, VTN, XCR1, ZBTB32

Column: pone.0247227.s002.xlsx-List_300-List
Caption: GLM coefficients (apeglm) [23], R version 3.5.3 [24]. Differentially expressed genes are listed in **S1 Table**  DEGs.(XLSX)  Click here for additional data file
Genes (288): ABCB1, ABCC2, ADARB2, ADGRB1, ADGRG3, ADRA1D, ADRA2A, ALK, ALOX15B, ALPG, ALPI, ALPL, ALPP, ALX4, AMOT, ANKRD2, ANOS1, ARHGEF33, ARHGEF35, ARMCX1, ARRDC4, ART1, ATP8A2, B3GALT4, BCAT1, BCHE, BHLHA15, BMP5, C19orf81, C1QTNF8, C2orf78, C8orf88, CA2, CA5A, CA8, CADPS2, CALHM6, CAMKV, CAPN11, CAPN6, CARD16, CASP5, CBLN2, CCM2L, CD177, CD19, CD33, CD36, CDH11, CDH16, CDX2, CEBPE, CELF2, CGA, CHRNA4, CHST8, CLEC2B, CNR1, CNTFR, CNTNAP4, COL5A2, CPEB1, CPLX2, CRACDL, CREB3L3, CRIP3, CRTAC1, CRYM, CTAG2, CTF1, CYSLTR2, DAB1, DACT2, DHFR, DLX3, DLX6, DNAJA4, DNM1, DPPA2, DRC11, DTX3, EBF1, EBI3, ELSPBP1, EMB, EPB41L3, EPHA7, EPS8L3, ETV1, EVI2B, FABP3, FABP6, FAM43B, FGF10, FGF13, FLNC, FNDC1, FOXN1, FSTL4, G0S2, GABBR2, GABRQ, GALNT3, GDF10, GDF6, GJA1, GJA5, GJB5, GNAT3, GNGT2, GPC4, GPR150, GPR17, GPRC5C, GPX3, GPX7, GREM2, GRID1, GRIP2, GYPC, H1-5, HDC, HDX, HHIPL2, HKDC1, HMGCS2, HMX2, HPSE2, HSPB7, IFI27, IGF2BP2, IGSF10, IHH, IL20, IL36R, INHBB, ISL1, ITGA4, ITGBL1, ITM2A, KCNC3, KCNJ8, KCNQ2, KCNT2, KIT, KLHL1, KRT13, KRT19, KRT34, LDB2, LEF1, LGALS12, LHFPL4, LHX1, LMTK1, LPAR1, LRATD1, LRRC38, LRRC4B, LYNX1, LYPD1, MAG, MAGEA11, MAGEA2, MAPK4, MDGA1, MFAP2, MINDY4, MMP28, MPPED2, MT1M, MTMR8, MUC3A, MXRA5, MYO1G, MYO7B, MYOZ1, NCAM2, NFATC4, NKX1-2, NPY4R, NPY4R2, NR0B1, NTNG1, NTSR1, NXF3, NXPH2, OASL, OVOL1, P3H3, PBDC1, PCDH1, PCDH17, PCDHAC2, PCP4, PDE9A, PDX1, PDZK1, PGAP4, PGBD5, PLAAT1, PLAAT2, PLAAT4, PLCXD3, PLIN4, PPP1R14C, PRUNE2, PSCA, PSG1, PSG3, PSG4, PSG5, PSG6, PSG7, PTN, PTPRD, PTPRG, PYCARD, RAB3C, RAMP2, RAPGEF5, RHCG, RYR2, S100P, SALL1, SALL2, SCN4A, SCN5A, SDR16C5, SEMA5A, SERTM1, SERTM2, SH3RF3, SI, SLAIN1, SLC12A3, SLC1A7, SLC22A17, SLC24A3, SLC38A5, SLC5A7, SLC9A2, SLFN11, SORCS2, SOX17, SPARCL1, SPINK6, SPON2, SSTR5, ST14, SUCNR1, SYT4, TACSTD2, TAFA1, TAS2R1, TDRD15, TGFA, THY1, TMEM200C, TMEM47, TMSB15A, TNC, TNFRSF19, TNFSF11, TNXB, TP53INP1, TRIB2, TRIM29, TSPAN18, UNC5C, UNC5D, UROC1, USP26, USP51, UTS2, VTN, WIF1, WNT8B, XCR1, ZBTB32, ZC4H2, ZCCHC18, ZIC1, ZNF22, ZNF32, ZNF521, ZNF671, ZNF711

Column: pone.0247227.s002.xlsx-Top_25_-_Bottom_25-Top_25_log2; pone.0247227.s002.xlsx-Top_25_-_Bottom_25-Unnamed_2
Caption: GLM coefficients (apeglm) [23], R version 3.5.3 [24]. Differentially expressed genes are listed in **S1 Table**  DEGs.(XLSX)  Click here for additional data file
Genes (50): ADARB2, ADRA1D, ADRA2A, AMOT, ARMCX1, ATP8A2, CD19, CD36, CDH11, CDX2, CEBPE, CNTNAP4, CREB3L3, CTAG2, DACT2, DTX3, EPHA7, EVI2B, GABBR2, GJB5, GPC4, GPR17, GYPC, HDC, HDX, KCNT2, KRT34, LDB2, LEF1, LGALS12, LHX1, LRATD1, LRRC4B, MAG, MFAP2, PCDHAC2, PGAP4, PTPRD, PYCARD, SH3RF3, SLC24A3, SOX17, SSTR5, THY1, TMEM200C, TMEM47, TNXB, USP26, ZCCHC18, ZNF671
